Paper: PMC7834963
Gene lists read by software from the paper's tables and supplementary files (Rummagene). Names were converted to human gene symbols, whatever the organism studied; row order is not kept.

Column: ijmm-47-03-4837.nxml--Gene_symbol
Caption: nodes having a connectivity >1,000. The nodes having connectivity a >4,000 are listed in **Table IV**  Epidermal growth factor-like domain 8-associated gene network connectivity. Top 11 nodes with more than 4000 connectivityVEGF-ACCND1FOSHSPA1ANGFVCAM1CXCL12CAV1STAT1IGF1RCXCL10
Genes (10): CAV1 CCND1 CXCL10 CXCL12 FOS HSPA1A IGF1R NGF STAT1 VCAM1
